Paper: PMC9327111
Source: Rummagene, which extracts columns of genes from supplementary tables. Genes are given as human symbols even where the study used another organism, and not in the table's order.

Column: ltac003.nxml--Target_molecule
Caption: being tested in clinical trials with CARs targeting CD19 and NKG2DL (NCT00995137 and NCT03415100) (**Table 2**)  Clinical trials using CAR-NK cells for gene therapyCD19UnknownCD33MUCIHER2BCMAROBO1CD7NKG2DL
Genes (6): ROBO1 CD7 ERBB2 CD33 TNFRSF17 CD19
